Paper: PMC5979406
Gene lists read by software from the paper's tables and supplementary files (Rummagene). Names were converted to human gene symbols, whatever the organism studied; row order is not kept.

Column: ijms-19-01007.nxml--Gene
Caption: on circulating liver biomarkers for diagnosis and prognosis of HCC associated with different aetiologies (**Table 1**)  Summary of published articles retrieved from Pubmed on the role of somatic mutations and methylation in non-invasive diagnosis in liver cancerCTNNB1TERT promoterTP53APCBVESELFGSTP1HOXA9P16RASSF1ASFRP1SOCS3TGR5TIMP3LINE-1
Genes (13): APC, CDKN2A, CTNNB1, GPBAR1, GSTP1, HOXA9, POPDC1, RASSF1, SFRP1, SOCS3, SPTBN1, TIMP3, TP53
